Paper: PMC8230752
Source: Rummagene, which extracts columns of genes from supplementary tables. Genes are given as human symbols even where the study used another organism, and not in the table's order.

Column: cancers-13-02937.nxml--Subunit
Caption: lymph node metastasis (Table 3), extrathyroidal extension (Table 4), and high risk of recurrence (**Table 5**)  Estimated risk of tumor recurrence based on the 2009 American Thyroid Association guidelinesSubunitITGA1ITGA2ITGA3ITGA4ITGAVITGB1
Genes (5): ITGA1, ITGB1, ITGAV, ITGA2, ITGA3

Column: cancers-13-02937.nxml--Unnamed_0
Genes (6): ITGA2, ITGAV, ITGA4, ITGA1, ITGB1, ITGA3
